Paper: PMC3725639
Source: Rummagene, which extracts columns of genes from supplementary tables. Genes are given as human symbols even where the study used another organism, and not in the table's order.

Column: v1.xml-Table_1-Genesymbol
Genes (10): AMDHD1 CYP11B1 CYP17A1 CYP21A2 HSD3B2 INHA MC2R MRAP RDH12 STAR

Column: v1.xml-Table_2-Genesymbol
Genes (9): AMDHD1 CD83 CYP17A1 CYP21A2 GNRHR GSTA1 HSD3B2 MC2R STAR

Column: v1.xml-Table_3-Genesymbol
Genes (20): ACSS2 AMDHD1 CYP11A1 CYP11B1 CYP17A1 CYP21A2 EBP EPB41L1 FDX1 GSTA4 HSD3B2 IDI1 INHA MC2R MRAP MT3 MVD SCARB1 STAR TMEM97
